Paper: PMC8277384
Source: Rummagene, which extracts columns of genes from supplementary tables. Genes are given as human symbols even where the study used another organism, and not in the table's order.

Column: Data_Sheet_1.docx-1-gene
Caption: as an endogenous control. The primer sequences involved in this study are shown in **Supplementary Table 1**  Click here for additional data file
Genes (13): NSUN7, NSUN5, ALYREF, YBX1, DNMT1, NSUN3, NSUN2, NSUN6, TET2, DNMT3B, NSUN4, DNMT3A, TRDMT1
